Paper: PMC11096380 (part 3 of 6)
Gene lists read by software from the paper's tables and supplementary files (Rummagene). Names were converted to human gene symbols, whatever the organism studied; row order is not kept.

Column: 41467_2024_48195_MOESM5_ESM.xlsx-PTN-gene
Genes (230): AAMDC, ACTG1, ADI1, ADIRF, AIFM3, AK1, AKR1C1, AKR1C2, AKR7A2, ANXA2, ANXA5, ARHGAP29, ARL3, ASS1, ATOX1, ATP1A2, ATP5F1E, ATP5IF1, ATP5ME, ATP5MF, ATP5MK, ATP5PF, BAG2, BEX3, BEX4, BRI3, C1orf122, CALD1, CALM2, CAV1, CAV2, CAVIN1, CAVIN3, CBY1, CCND1, CDC42EP5, CDKN1C, CETN2, CFH, CFL2, CHCHD6, CKB, CLDN11, CLIC4, CLTB, CLU, CMBL, CNN3, COL1A2, COPRS, COPZ2, COX6C, COX7A1, COX7A2, COX7C, COX8A, COXFA4, CRABP1, CRABP2, CRYAB, CSRP1, CSRP2, CSTB, CTNNAL1, CXXC5, CYB5A, CYSTM1, DCN, DDAH2, DMKN, DPCD, DYNLL1, DYNLRB1, DYNLT2B, EFEMP1, EID1, ELOB, EPHX1, FABP5, FAM229B, FEZ1, FHL1, FMC1, FOXC1, FRZB, FTH1, FTL, FXYD1, GABARAP, GAPDH, GCSH, GJB6, GLUL, GMDS, GNAI1, GNG11, GPX3, GPX4, GSTM3, GSTP1, HCFC1R1, HEBP1, HSBP1, HSPB1, HYI, ID3, IFI27, IFITM3, IFT22, IFTAP, IGF2, IGFBP2, IGFBP6, IGFBP7, IL18, ISCU, ISYNA1, KANK2, LGALS1, LGALS3, LMNA, MAGED2, MAP1LC3A, MDK, METRN, MGP, MICOS10, MORN2, MPC2, MRAS, MUSTN1, MXRA7, MYL6, MYL6B, MYL9, NBL1, NDUFA1, NDUFAF3, NDUFB4, NDUFC1, NHERF2, NNAT, NOVA1, NQO1, NR2F1, NR2F2, NUPR1, OGN, OSR1, OST4, PAM16, PARK7, PCBD1, PDE1A, PDLIM1, PDLIM7, PEBP1, PERP, PGRMC1, PHLDA1, PKIG, PLAAT3, PLTP, PMP22, POLR2I, POLR2L, PPFIBP1, PPP1R16A, PPP1R1B, PRDX1, PRDX5, PTGDS, PTGR1, PTMS, PTN, PTPRN2, PXMP2, RAB34, RAMP1, RANBP3L, RARRES2, RBP1, RNF7, ROMO1, RTL8C, S100A13, S100A16, S100A6, SBDS, SCOC, SELENOM, SELENOP, SELENOW, SERF2, SERPING1, SH3D19, SLC25A4, SLC6A13, SNTA1, SOD1, SPATS2L, SRP14, SSTR2, STMN1, TAGLN, TCEA2, TCEA3, TCEAL4, TCEAL9, TJP1, TNFRSF11B, TOMM7, TPM1, TPM2, TRIP6, TSC22D1, TUBB2A, TUBB6, UBB, UBL5, UCHL1, UQCR11, UQCRB, UQCRQ, VAMP5, VIM, WDR86, ZBED11, ZIC1, ZIC2

Column: 41467_2024_48195_MOESM5_ESM.xlsx-CSF_M1-gene
Genes (1113): A2M, ABCA1, ABHD12, ABI2, ABI3, ABR, ACER3, ACOT9, ACP3, ACSL1, ACTB, ACTR2, ACVR2A, ADAM15, ADAM28, ADAM9, ADAP2, ADGRE2, ADGRG6, ADIPOR1, ADISSP, AFMID, AGPAT2, AGTRAP, AIF1, AIG1, AKR1A1, AKR1B1, ALCAM, ALDH2, ALDH3B1, ALKBH7, ALOX5, ALOX5AP, ANKH, ANKRD37, ANKRD9, ANKS1A, ANXA2, ANXA4, ANXA5, AP1B1, AP1S2, AP2A2, AP2M1, AP2S1, APH1A, APLP2, APMAP, APOC1, APOC2, APOE, APPL1, ARAP1, ARF3, ARHGAP18, ARHGAP21, ARHGAP22, ARHGAP24, ARHGAP26, ARHGAP31, ARHGAP6, ARHGEF10L, ARHGEF40, ARID3A, ARL2, ARL5A, ARPC1A, ARPC1B, ARPC2, ARPC3, ARPC5, ARRB1, ARRB2, ASAH1, ASAP1, ASRGL1, ATF5, ATF6, ATG7, ATOH8, ATOX1, ATP1B1, ATP1B3, ATP2B1, ATP6AP1, ATP6AP2, ATP6V0A1, ATP6V0B, ATP6V0C, ATP6V0D1, ATP6V0E1, ATP6V1B2, ATP6V1C1, ATP6V1F, ATP8B4, ATRN, AUTS2, AVPI1, AXL, B3GNT5, B4GALT1, BAG1, BASP1, BAZ2B, BCAT1, BCKDK, BEX4, BHLHE41, BID, BLNK, BLOC1S6, BLVRB, BMP2K, BNC2, BNIP3L, BRI3, BST2, BTG2, BTK, C19orf38, C1QA, C1QB, C1QC, C1orf162, C1orf54, C3, C3AR1, C5AR1, C5AR2, C6orf62, C9orf72, CAB39, CABLES1, CACUL1, CADM1, CALHM6, CALM2, CALML4, CAMK1, CAMK1D, CAMSAP2, CANX, CAPG, CAPZA2, CCDC112, CCDC170, CCDC50, CCDC88A, CCL3, CCND1, CCNY, CCR1, CD14, CD151, CD163, CD276, CD300C, CD302, CD33, CD4, CD55, CD59, CD63, CD68, CD74, CD81, CD83, CD84, CD86, CD9, CDC42BPB, CDK14, CDK2AP1, CDKN1A, CDV3, CEBPA, CEBPB, CEBPD, CEBPG, CEP170, CERS6, CFD, CFP, CH25H, CHCHD10, CHMP1B, CHMP4B, CHP1, CHPT1, CHST15, CIAO2A, CIITA, CLEC10A, CLEC12A, CLEC4E, CLEC5A, CLEC7A, CLEC9A, CLIC2, CLN8, CLTA, CLTC, CMIP, CMKLR1, CMTM3, CMTM6, CMTM7, CNDP2, CNPY3, CNRIP1, CNTLN, COLEC12, COLGALT1, COMT, COPA, COPRS, CORO1C, COTL1, COX5A, CPEB4, CPED1, CPM, CPPED1, CPQ, CPVL, CREBL2, CREG1, CREM, CRTAP, CRYL1, CSF1R, CSF2RA, CSF3R, CST3, CSTA, CSTB, CTBP2, CTBS, CTNNA1, CTNNB1, CTNND1, CTSB, CTSD, CTSH, CTSL, CTSS, CTSZ, CTTNBP2, CTTNBP2NL, CUEDC1, CUX1, CX3CR1, CXADR, CXCL16, CYBA, CYBB, CYBRD1, CYFIP1, CYP27A1, CYP51A1, CYRIA, CYRIB, CYTH4, CYTL1, DAB2, DAPK1, DBI, DBNDD2, DDAH2, DENND1A, DENND3, DENND5A, DERA, DHRS4L2, DHRS9, DIAPH2, DISC1, DMXL2, DNAAF9, DNAJC13, DOCK4, DOCK5, DPYSL2, DRAM1, DRAM2, DSC2, DSE, DST, DTNA, DUSP1, DUSP23, DUSP6, DYNC1I2, DYNLL1, EAF2, EDA, EEIG2, EFHD2, EGFL7, EGR1, EHBP1L1, EHD4, EIF2AK4, EIF4A1, EIF4EBP1, EIF4EBP3, ELF2, ELL2, EMILIN2, EMP3, ENG, ENHO, ENTPD1, ENY2, EPB41L2, EPB41L3, EPHX1, EPN1, EPS8, ERCC1, ERGIC1, ETF1, ETS2, ETV5, ETV6, EVI5, EYA2, EZR, F13A1, FABP3, FABP5, FADS1, FADS2, FAM110B, FAM120A, FAM135A, FAM20C, FARP1, FBP1, FCER1G, FCGBP, FCGR1A, FCGR2A, FCGR2B, FCGR3A, FCGRT, FCHO2, FCHSD2, FES, FEZ2, FGD2, FGD4, FGL2, FGR, FHIT, FILIP1L, FKBP1A, FLOT1, FMNL2, FNDC3A, FNIP2, FOLR2, FOS, FOSL2, FOXN3, FOXO3, FPR1, FPR3, FRMD4A, FRMD4B, FSCN1, FTH1, FTL, FUCA1, FUCA2, FUOM, GAA, GAB2, GABARAP, GABARAPL1, GALNT1, GAPDH, GAS6, GAS7, GASK1B, GATM, GCA, GDI2, GK, GLA, GLIPR1, GLUL, GM2A, GNA12, GNA13, GNA15, GNAI2, GNAQ, GNAS, GNB1, GNB2, GNB4, GNG10, GNG5, GNG7, GNPDA1, GNS, GOLIM4, GPAT3, GPBAR1, GPD2, GPNMB, GPR155, GPR183, GPR34, GPX3, GPX4, GRAMD4, GRB2, GRINA, GRK3, GRN, GSAP, GSN, GSTO1, GSTP1, GYPC, H1-0, HACD4, HAMP, HAUS4, HAVCR2, HBEGF, HCK, HDAC9, HDLBP, HEATR3, HEATR5A, HEBP1, HECTD2, HERPUD1, HEXA, HEXB, HGF, HGSNAT, HHEX, HIF1A, HLA-DMA, HLA-DMB, HLA-DOA, HLA-DPA1, HLA-DPB1, HLA-DQA1, HLA-DQA2, HLA-DQB1, HLA-DRA, HLA-DRB1, HLA-DRB5, HMGN3, HMOX1, HNMT, HNRNPAB, HOMER3, HOOK3, HPCAL1, HPGDS, HSBP1, HSD17B11, HSD17B12, HSP90AA1, HSPA1A, HSPA6, HSPB1, HTRA1, HVCN1, ICA1, IER3, IER5L, IFI30, IFI44L, IFIT2, IFITM3, IFNAR1, IFNGR1, IFNGR2, IGSF21, IGSF6, IKBIP, IL10, IL10RB, IL13RA1, IL17RA, IL18, IL1B, IL6ST, INAFM2, INKA1, INSIG1, IQGAP1, IRAK3, IRF5, IRS2, ITGAM, ITGAX, ITGB2, ITGB5, ITM2B, ITPR2, ITPRIPL2, ITSN1, JAK2, JDP2, JUNB, JUND, KCNMA1, KCNQ1, KCNQ3, KCTD12, KDM1B, KHDRBS3, KIAA0930, KIF1B, KLF3, KLF4, KLF7, KLHL5, KRAS, KYNU, L3MBTL4, LACTB, LAIR1, LAMP1, LAMP2, LAMTOR1, LAMTOR2, LAMTOR4, LAP3, LAPTM4A, LAPTM5, LAT2, LDHA, LDLRAD4, LEPROT, LGALS1, LGALS3, LGALS9, LGMN, LHFPL2, LILRA2, LILRB1, LILRB2, LILRB3, LILRB4, LILRB5, LIMS1, LINC02798, LIPA, LMNA, LMO2, LMO4, LPAR5, LPAR6, LPCAT2, LRMDA, LRP1, LRRC25, LRRFIP1, LRRK1, LRRK2, LST1, LTA4H, LTAP1, LTBR, LTC4S, LY86, LY96, LYL1, LYN, LYVE1, LYZ, MACROD2, MACROH2A1, MAF, MAFB, MAML3, MAN1A1, MAN2B1, MANBA, MAP2K1, MAP3K11, MAP3K8, MAP4K3, MARCHF1, MARCHF2, MARCKS, MARCO, MAT2A, MB21D2, MCOLN1, MCTP1, MCUR1, MEF2A, MEF2C, MEF2D, METRNL, MFSD1, MGAT1, MGLL, MGST2, MGST3, MIS18BP1, MITF, MKNK1, MLXIPL, MNDA, MOB1A, MOB1B, MOB3B, MPC1, MPEG1, MPP1, MPST, MRC1, MS4A4A, MS4A4E, MS4A6A, MS4A7, MSR1, MSRB2, MT-ND3, MT2A, MTHFD1L, MTHFD2, MTHFR, MTSS1, MTUS1, MXD4, MYL6, MYO5A, MYO9B, MYOF, NAA20, NAGA, NAGK, NAIP, NAMPT, NANS, NAV2, NCF1, NCF2, NCF4, NCKAP1L, NCKAP5, NCOA4, NCOR2, NECTIN2, NENF, NFAM1, NFE2L2, NFIA, NFIC, NFIL3, NFKBIA, NFKBID, NFKBIZ, NHERF2, NICOL1, NINJ1, NIPSNAP2, NLN, NLRP3, NME2, NME4, NOTCH2, NPC2, NPL, NPTN, NQO2, NR4A1, NR4A2, NR4A3, NRIP1, NRP1, NRP2, NTAN1, NUDT1, NUDT16, NUDT3, NUMB, NUP214, OAS1, OAZ1, OAZ2, OGFRL1, OLR1, ORAI3, OS9, OSBPL11, OSBPL1A, OSCAR, OSM, OTUD1, OTULINL, P2RX4, P2RX7, P4HA1, PABPC4, PADI2, PAK1, PALD1, PAPSS2, PARVB, PCBD1, PDE4A, PDE8A, PDGFB, PDGFC, PDXK, PEA15, PEAK1, PECAM1, PELI1, PEPD, PER1, PGD, PGLS, PGM5, PHPT1, PICALM, PID1, PIK3AP1, PILRA, PKIB, PKM, PLA2G15, PLAAT3, PLAGL1, PLAUR, PLBD1, PLCB2, PLD3, PLD4, PLEC, PLEK, PLEKHB2, PLEKHO1, PLEKHO2, PLSCR1, PLTP, PLXDC2, PLXNB2, PLXND1, PMFBP1, PMP22, PNRC1, POMP, POU2F2, PPARD, PPP1CB, PPP2CB, PPT1, PRAM1, PRCP, PRDX1, PRDX3, PRKACA, PRKAR1A, PRKCD, PRXL2A, PSAP, PSEN1, PTAFR, PTGIR, PTK2, PTMS, PTPN12, PTPN18, PTPN6, PTPRE, PTTG1IP, PXDC1, PYCARD, PYGL, QKI, RAB10, RAB13, RAB1A, RAB20, RAB31, RAB32, RAB34, RAB3IL1, RAB5C, RAB7A, RAB7B, RAC1, RALB, RAMP1, RAP2A, RAP2B, RAPGEF1, RAPH1, RASAL2, RASGEF1B, RASSF4, RB1, RBM47, RBPJ, RCC2, REL, RGL1, RGS1, RGS10, RGS12, RGS2, RHBDF2, RHOA, RHOB, RHOC, RHOG, RHOQ, RHOU, RILP, RILPL2, RIN2, RIN3, RNASE1, RNASE2, RNASE6, RNASEK, RNASET2, RNF13, RNF130, RNF135, RNF141, RNF144B, RNF149, RNF150, RNH1, RNPEP, RPL23, RPN1, RPS6KA4, RRAS, RRBP1, RREB1, RTN1, RTN3, RTN4, RUFY3, RXRA, RYR1, S100A11, S100A9, SAMD4A, SAMHD1, SAT1, SAT2, SBF2, SCAMP2, SCARB2, SCD, SCIMP, SCIN, SCN1B, SCPEP1, SDC3, SDCBP, SDCCAG8, SDK1, SEC11A, SEC14L1, SELENOP, SEPTIN2, SERPINA1, SERPINB1, SERPINB6, SERPINF1, SFMBT2, SFT2D1, SFT2D2, SGK1, SGPP1, SH2B3, SH3BGRL, SH3BP2, SH3GLB1, SH3RF3, SH3TC1, SHMT1, SHTN1, SIGLEC1, SIGLEC9, SIPA1L1, SIRPA, SKAP2, SKIL, SLC11A1, SLC12A7, SLC15A3, SLC16A3, SLC1A3, SLC25A19, SLC25A3, SLC25A5, SLC25A6, SLC2A5, SLC2A9, SLC31A2, SLC37A2, SLC40A1, SLC43A2, SLC49A4, SLC4A7, SLC66A2, SLC7A5, SLC7A7, SLC8A1, SLC9A9, SLCO2B1, SMAP2, SMS, SNAP23, SNCA, SNX10, SNX2, SNX24, SNX3, SNX5, SNX6, SNX8, SNX9, SOAT1, SOCS6, SOD2, SORL1, SORT1, SPAG9, SPATS2L, SPG21, SPI1, SPINT2, SPON1, SPP1, SPRED1, SPTLC2, SPTLC3, SPTSSA, SQSTM1, SRA1, SRGAP1, SRGAP2, SRGAP2B, SRGAP2C, SRGN, SSBP2, SSH1, SSH2, SSR1, SSR3, ST3GAL6, STAB1, STARD13, STEAP3, STK3, STK38L, STX11, STX12, STX4, STX7, SULF2, SUMO3, SUSD3, SUSD6, SWAP70, SYAP1, SYK, SYNGR2, SYT17, TACC1, TALDO1, TAMALIN, TBC1D12, TBC1D9, TBXAS1, TCEAL3, TCEAL4, TCF12, TCF4, TET2, TFEC, TFRC, TGFBI, TGFBR1, THEMIS2, TIMD4, TIMP1, TIMP2, TK2, TKT, TLN1, TLR1, TLR2, TLR4, TLR5, TLR7, TM6SF1, TMBIM1, TMCC3, TMEM106A, TMEM147, TMEM14C, TMEM176A, TMEM176B, TMEM219, TMEM220, TMEM51, TMEM70, TMIGD3, TMSB10, TMSB4X, TMT1A, TNFAIP2, TNFRSF1A, TNFRSF1B, TNFSF13, TNFSF13B, TNNI2, TNRC18, TNS3, TPCN1, TPD52L2, TPI1, TPM3, TPM4, TPMT, TPP1, TRAK1, TRAPPC5, TREM1, TREM2, TRH, TRIB1, TRIM8, TRIO, TRIOBP, TRMT1, TRPM2, TRPS1, TSPAN3, TSPAN33, TSPAN4, TSPO, TTC7A, TTYH3, TUBA1A, TUBA1B, TXNDC17, TYMP, TYROBP, UBAC1, UBE2E2, UBE2F, UBE2R2, UBE2W, UGGT2, UNC93B1, USF2, VAMP3, VAMP8, VASP, VAT1, VDAC1, VEGFA, VEGFB, VMA21, VMO1, VMP1, VPS29, VPS35, VSIG4, VTI1B, WARS1, WASF2, WASHC4, WBP1L, WDFY3, WDR83OS, WIPI1, WLS, WSB1, YBX1, YBX3, YWHAE, YWHAG, YWHAH, ZEB2, ZFAND5, ZFHX3, ZFP36, ZFP36L1, ZFYVE16, ZMIZ1, ZMYND15, ZNF106, ZNF331, ZNF385A, ZNF503, ZNF618, ZNF710, ZSWIM6, ZYX

Column: 41467_2024_48195_MOESM5_ESM.xlsx-CSF_M2-gene
Genes (1946): A2M, ABCA1, ABCC4, ABCC5, ABHD12, ABHD16A, ABHD2, ABHD5, ABI1, ABI2, ABI3, ABL2, ABR, ACAP2, ACBD3, ACER3, ACIN1, ACOT9, ACOX1, ACP3, ACSL1, ACSL3, ACSL4, ACSS2, ACTR2, ACVR2A, ADAM10, ADAM15, ADAM17, ADAM28, ADAM9, ADAP2, ADCY7, ADGRE2, ADGRG6, ADPGK, AFF1, AFF3, AFF4, AFG3L2, AFTPH, AGFG1, AGO2, AGO3, AGO4, AGPAT3, AGPS, AGTPBP1, AHI1, AHR, AIF1, AIG1, AKAP10, AKAP13, AKIRIN2, AKR1A1, ALCAM, ALDH2, ALOX5, ALOX5AP, ALPK1, AMFR, ANKAR, ANKFY1, ANKH, ANKHD1, ANKIB1, ANKRD10, ANKRD11, ANKRD17, ANKRD37, ANKRD40, ANKS1A, ANKUB1, ANO10, ANO6, ANXA4, ANXA5, AOAH, AP1B1, AP1S2, AP2A1, AP2A2, AP3B1, APAF1, APBA1, APC, APLP2, APMAP, APOBR, APOC1, APOC2, APOE, APP, APPL1, APPL2, ARAP1, ARFGEF1, ARFGEF2, ARFIP1, ARGLU1, ARHGAP12, ARHGAP18, ARHGAP21, ARHGAP22, ARHGAP24, ARHGAP26, ARHGAP27, ARHGAP31, ARHGAP32, ARHGAP5, ARHGAP6, ARHGEF10L, ARHGEF11, ARHGEF12, ARHGEF2, ARHGEF40, ARID1A, ARID1B, ARID3A, ARID5A, ARID5B, ARIH1, ARL15, ARL8A, ARL8B, ARMCX3, ARMH3, ARNT, ARRB1, ARRB2, ARSB, ASAH1, ASAP1, ASH1L, ASPH, ATAD2B, ATF4, ATF6, ATF7, ATG10, ATG16L2, ATG4C, ATG7, ATL2, ATP10D, ATP11A, ATP13A3, ATP1B1, ATP1B3, ATP2A2, ATP2B1, ATP2C1, ATP6AP1, ATP6AP2, ATP6V0A1, ATP6V0B, ATP6V0D1, ATP6V1A, ATP6V1B2, ATP6V1C1, ATP8B4, ATP9B, ATRN, ATXN2, ATXN3, AUTS2, AVL9, AVPI1, AXL, AZIN1, B3GNT5, B4GALT1, BABAM2, BACH1, BAG4, BASP1, BAZ2B, BBC3, BBS9, BCAP29, BCAR3, BCAS3, BCAT1, BDP1, BHLHE41, BICD2, BID, BIRC6, BLNK, BLTP1, BLTP2, BLTP3A, BLTP3B, BLVRB, BMF, BMP2K, BMPR2, BNC2, BNIP3L, BOD1L1, BRAF, BRD10, BRD2, BRD4, BRI3, BRWD1, BTAF1, BTBD7, BTBD9, BTG2, BTG3, BTK, C1QA, C1QB, C1QC, C1orf162, C1orf54, C2CD5, C3, C3AR1, C5AR1, C5orf15, C5orf24, C6orf62, C9orf72, CAB39, CABLES1, CACUL1, CADM1, CALU, CAMK1D, CAMKK2, CAMSAP2, CANX, CAPRIN1, CAPZA2, CARMIL1, CASC3, CASS4, CBFA2T3, CBL, CBR4, CCDC112, CCDC144A, CCDC149, CCDC170, CCDC47, CCDC50, CCDC88A, CCDC88B, CCL3, CCND1, CCNH, CCNL1, CCNT2, CCNY, CCNYL1, CCPG1, CCR1, CCSAP, CCSER1, CD14, CD151, CD163, CD164, CD276, CD2AP, CD302, CD33, CD55, CD58, CD63, CD68, CD74, CD81, CD83, CD84, CD86, CD9, CD93, CDC42BPB, CDC73, CDH23, CDK13, CDK14, CDK19, CDK6, CDK8, CDKAL1, CDKN1A, CEBPA, CEBPB, CEBPD, CEBPG, CELF1, CELF2, CEMIP2, CEP128, CEP170, CEP350, CERS6, CERT1, CFD, CFLAR, CH25H, CHCHD3, CHD1, CHD7, CHD9, CHKA, CHM, CHMP1B, CHPT1, CHST11, CHST15, CHSY1, CIITA, CIMAP1B, CLASP2, CLASRP, CLCN3, CLCN5, CLCN6, CLCN7, CLEC10A, CLEC12A, CLEC4E, CLEC5A, CLEC7A, CLEC9A, CLIC4, CLIP1, CLN8, CLOCK, CLTC, CMIP, CMKLR1, CMSS1, CMTM6, CMTR2, CNEP1R1, CNOT2, CNOT4, CNPY3, CNTLN, CNTRL, COG5, COLEC12, COLGALT1, COMMD10, COMT, COP1, COPA, COQ2, CORO1C, CPEB2, CPEB3, CPEB4, CPED1, CPM, CPNE8, CPPED1, CPQ, CPVL, CREB1, CREB5, CREBBP, CREBL2, CREBRF, CREG1, CREM, CRIM1, CRK, CRTAP, CRYBG3, CSF1R, CSF2RA, CSF3R, CSGALNACT1, CSNK1A1, CSNK1D, CST3, CTBP2, CTBS, CTNNA1, CTNNB1, CTNND1, CTSB, CTSD, CTSH, CTSL, CTSS, CTSZ, CTTNBP2, CTTNBP2NL, CUEDC1, CUL5, CUX1, CX3CR1, CXADR, CXCL16, CYB5R4, CYBB, CYBRD1, CYFIP1, CYP20A1, CYP27A1, CYP51A1, CYRIA, CYRIB, CYTH4, DAAM1, DAB2, DAGLB, DAPK1, DAPP1, DARS1, DCAF6, DCP2, DCTN4, DCUN1D1, DDAH2, DDHD1, DDIT3, DDX10, DDX17, DDX21, DDX3X, DDX42, DDX5, DDX60L, DELE1, DENND1A, DENND1B, DENND3, DENND4A, DENND4B, DENND5A, DEPTOR, DGKD, DHRS9, DHRSX, DIAPH2, DICER1, DIP2B, DIPK2A, DISC1, DISP1, DMXL1, DMXL2, DNAAF9, DNAJA1, DNAJB12, DNAJC10, DNAJC13, DNAJC3, DNAJC5, DNM1L, DNM2, DNMT3A, DOCK1, DOCK11, DOCK2, DOCK4, DOCK5, DOCK7, DOCK8, DOP1A, DOP1B, DPYD, DPYSL2, DRAM1, DSC2, DSE, DST, DTNA, DUSP1, DUSP6, DYM, DYNC1H1, DYNC1I2, DYNC1LI1, DYNC1LI2, DYRK1A, E2F3, EAF2, ECPAS, EDA, EDEM3, EEA1, EEIG2, EGLN1, EGR1, EHBP1L1, EHD4, EIF2AK4, EIF4A1, EIF4G3, ELF1, ELF2, ELL, ELL2, ELMO1, EMILIN2, ENG, ENTPD1, EP300, EPB41L2, EPB41L3, EPS15, EPS8, ERC1, ERCC6L2, ERGIC1, ERICH1, ERO1B, ERP44, ESR1, ETF1, ETNK1, ETS2, ETV5, ETV6, EVI2A, EVI5, EXOC1, EXOC4, EXOC6, EXOC6B, EYA2, EYA3, F11R, F13A1, FADS1, FADS2, FAF1, FAM114A1, FAM120A, FAM133B, FAM135A, FAM13A, FAM13B, FAM168A, FAM20C, FAM53C, FAM91A1, FAR1, FAR2, FARP1, FARP2, FBXL20, FBXL5, FBXO11, FBXW11, FBXW7, FCER1G, FCGBP, FCGR1A, FCGR2A, FCGR2B, FCGR3A, FCGRT, FCHO2, FCHSD2, FCN1, FER, FES, FEZ2, FGD2, FGD4, FGGY, FGL2, FGR, FHIT, FILIP1L, FKBP15, FLCN, FLI1, FLII, FLOT1, FMN1, FMNL1, FMNL2, FMNL3, FNBP1L, FNBP4, FNDC3A, FNDC3B, FNIP1, FNIP2, FOLR2, FOS, FOSL2, FOXK2, FOXN2, FOXN3, FOXO3, FPR1, FPR3, FRMD4A, FRMD4B, FSCN1, FTH1, FTL, FTO, FUCA1, FUCA2, FUS, GAA, GAB1, GAB2, GAB3, GABARAPL1, GAK, GALNT1, GALNT2, GALNT7, GANC, GAPT, GAPVD1, GARRE1, GAS6, GAS7, GASK1B, GATAD1, GATAD2B, GATM, GBE1, GCA, GCNT2, GDAP2, GGA1, GGA2, GIGYF2, GIT2, GK, GLA, GLB1, GLCE, GLIPR1, GLS, GLUD1, GLUL, GNA12, GNA13, GNA15, GNAI2, GNAI3, GNAQ, GNB1, GNB4, GNG7, GNPTAB, GNS, GOLGA4, GOLGB1, GOLIM4, GOLPH3, GON4L, GPAT3, GPAT4, GPATCH2, GPATCH2L, GPATCH8, GPD2, GPR107, GPR155, GPR183, GPR34, GPRIN3, GRAMD1B, GRAMD4, GRB2, GRINA, GRK3, GRN, GSAP, GSK3B, GSN, GTF2I, GUSB, H1-0, HAMP, HAVCR2, HBEGF, HCK, HDAC5, HDAC8, HDAC9, HDLBP, HEATR3, HEATR5A, HEATR5B, HECTD1, HECTD2, HECTD4, HELZ, HERC1, HERC2, HERC3, HERC4, HERPUD1, HEXA, HEXB, HEXIM1, HGF, HGSNAT, HHEX, HIF1A, HIPK3, HIVEP1, HIVEP3, HLA-DMA, HLA-DMB, HLA-DOA, HLA-DPA1, HLA-DPB1, HLA-DQA1, HLA-DQB1, HLA-DRA, HLA-DRB1, HLA-DRB5, HM13, HMBOX1, HMGCS1, HMOX1, HNMT, HNRNPA2B1, HNRNPU, HOMER3, HOOK3, HPGDS, HPS4, HSPA1A, HSPA6, HSPB1, HSPBAP1, HSPH1, HTT, HVCN1, HYCC1, ICA1, IDH1, IER3, IER5L, IFI30, IFI44L, IFITM3, IFNAR1, IFNGR1, IFNGR2, IFRD1, IGSF21, IGSF6, IKBIP, IL10RA, IL10RB, IL13RA1, IL15, IL17RA, IL18, IL1B, IL3RA, IL6R, IL6ST, ILRUN, IMMP2L, INAFM2, INO80, INPP5D, INPPL1, INSIG1, INSR, INTS6, IPCEF1, IPMK, IPO7, IQGAP1, IRAG2, IRAK3, IREB2, IRF5, IRF8, IRS2, IST1, ITCH, ITFG1, ITGAM, ITGAV, ITGAX, ITGB2, ITGB5, ITM2B, ITPR1, ITPR2, ITPRID2, ITPRIPL2, ITSN1, ITSN2, IVD, IVNS1ABP, JAK2, JAML, JARID2, JAZF1, JDP2, JKAMP, JMJD1C, JOSD1, JUN, JUNB, KANSL1L, KATNBL1, KCNK13, KCNK6, KCNQ1, KCNQ3, KCTD12, KCTD20, KDM1B, KDM2A, KDM3B, KDM5A, KDM6A, KDM6B, KDM7A, KHDRBS3, KIAA0232, KIAA0319L, KIAA0930, KIDINS220, KIF13A, KIF13B, KIF16B, KIF1B, KLC1, KLF3, KLF4, KLF6, KLF7, KLHL18, KLHL24, KLHL5, KMT2C, KPNA1, KPNA3, KPNA4, KPNB1, KTN1, KYNU, L3MBTL4, LACTB, LAIR1, LAMP1, LAMP2, LAP3, LAPTM4A, LARP1, LARP1B, LARP4, LARP4B, LARP7, LAT2, LATS1, LATS2, LCOR, LCORL, LDLRAD4, LEPROT, LGALS9, LGMN, LHFPL2, LILRA2, LILRB1, LILRB2, LILRB3, LILRB4, LIMD1, LIMS1, LINC02798, LIPA, LMBR1L, LMBRD1, LMNA, LMO2, LMO4, LONP2, LPAR5, LPAR6, LPCAT1, LPCAT2, LPGAT1, LPP, LRCH1, LRMDA, LRP1, LRRC25, LRRFIP1, LRRFIP2, LRRK1, LRRK2, LST1, LTA4H, LTBR, LTC4S, LUC7L, LUZP1, LY86, LY96, LYL1, LYN, LYST, LYVE1, LYZ, MACF1, MACROD2, MACROH2A1, MAF, MAFB, MAFG, MAGT1, MALT1, MAML2, MAML3, MAN1A1, MAN2A1, MAN2B1, MAN2C1, MANBA, MAP2K1, MAP3K1, MAP3K11, MAP3K14, MAP3K2, MAP3K3, MAP3K5, MAP3K8, MAP4, MAP4K3, MAP4K4, MAPK14, MAPK8, MAPK8IP3, MAPKAP1, MARCHF1, MARCHF6, MARCHF7, MARCKS, MARCO, MARF1, MARK3, MAST2, MAT2A, MB21D2, MBNL2, MBOAT7, MBTD1, MCF2L2, MCL1, MCM3AP, MCM9, MCOLN1, MCTP1, MDM2, MDM4, ME2, MED13, MED13L, MEF2A, MEF2C, MEF2D, MEGF9, METRNL, MFSD1, MFSD12, MGAT1, MGLL, MGRN1, MGST2, MIA2, MICAL1, MICAL2, MICU1, MIDEAS, MILR1, MIOS, MIS18BP1, MITF, MKLN1, MKNK1, MLLT10, MLXIP, MLXIPL, MNDA, MOB1A, MOB1B, MOB3B, MON2, MORC3, MORF4L2, MPEG1, MPP1, MPZL1, MRC1, MRE11, MRTFA, MS4A4A, MS4A4E, MS4A6A, MS4A7, MSL1, MSR1, MSRA, MT-ATP8, MT-CO1, MT-CO2, MT-CO3, MT-ND1, MT-ND2, MT-ND3, MT-ND4, MT-ND4L, MT-ND5, MT-ND6, MTCL2, MTDH, MTHFD1L, MTHFD2, MTHFR, MTMR10, MTMR12, MTMR14, MTMR3, MTMR6, MTREX, MTSS1, MTUS1, MXD1, MXD4, MYADM, MYLIP, MYO15B, MYO1E, MYO1F, MYO5A, MYO9A, MYO9B, MYOF, MYSM1, NAA25, NAALADL2, NAB1, NABP1, NADK, NAGA, NAGK, NAIP, NAMPT, NANS, NAV1, NAV2, NBAS, NBEA, NBPF14, NCF2, NCF4, NCKAP1L, NCKAP5, NCKAP5L, NCOA1, NCOA2, NCOA3, NCOA4, NCOR2, NECTIN2, NEDD4L, NEDD9, NETO2, NEU1, NF1, NFAM1, NFAT5, NFE2L1, NFE2L2, NFIA, NFIC, NFIL3, NFKBID, NFKBIZ, NFX1, NHLRC2, NHLRC3, NHSL1, NINJ1, NIPBL, NIPSNAP2, NIPSNAP3A, NIPSNAP3B, NLK, NLN, NLRP3, NOTCH2, NOTCH2NLC, NPC2, NPEPPS, NPIPB5, NPL, NPTN, NR3C1, NR4A1, NR4A2, NR4A3, NRDC, NRIP1, NRP1, NRP2, NRROS, NSMAF, NSMCE2, NSRP1, NT5C2, NUDT3, NUFIP2, NUMA1, NUMB, NUP160, NUP62, NUP98, NXF1, OAS1, ODR4, OGFRL1, OLR1, OPA1, OPHN1, OS9, OSBPL11, OSBPL1A, OSBPL3, OSBPL9, OSCAR, OSTM1, OTUD1, OTUD6B, OTULINL, OXR1, P2RX4, P2RX7, P2RY13, P4HA1, PABPC4, PABPN1, PACSIN2, PADI2, PAFAH1B1, PAK1, PALD1, PALLD, PAN3, PANK2, PAPSS2, PARP14, PARP4, PARVB, PAXBP1, PBRM1, PBX3, PCCA, PCF11, PCM1, PCMTD1, PCNT, PCNX4, PCYT1A, PDCD6IP, PDE4A, PDE4B, PDE4DIP, PDE8A, PDGFB, PDGFC, PDLIM5, PDS5A, PDS5B, PDXK, PEA15, PEAK1, PECAM1, PELI1, PELI2, PER1, PER3, PFKFB3, PGGT1B, PGM5, PHACTR1, PHACTR4, PHF20, PHF20L1, PHF21A, PHF3, PHIP, PHKB, PHLPP1, PI4K2A, PI4KA, PIAS1, PIAS2, PICALM, PID1, PIEZO1, PIK3AP1, PIK3C2A, PIK3C3, PIK3CA, PIK3CB, PIK3CG, PIK3R1, PIKFYVE, PILRA, PJA2, PKD2, PKIB, PKN2, PLA2G15, PLA2G4A, PLAGL1, PLAUR, PLB1, PLBD1, PLCB2, PLCG2, PLD3, PLD4, PLEC, PLEK, PLEKHA2, PLEKHA5, PLEKHB2, PLEKHM2, PLEKHO1, PLEKHO2, PLSCR1, PLTP, PLXDC2, PLXNB2, PLXNC1, PLXND1, PMAIP1, PNPLA2, PNPLA6, PNPLA8, POGZ, POLK, POLR2A, POU2F1, POU2F2, PPARD, PPFIA1, PPIF, PPIP5K2, PPM1L, PPP1CB, PPP1R10, PPP1R12B, PPP1R15A, PPP1R21, PPP2CB, PPP4R1, PPP6R2, PPT1, PRAM1, PRCP, PREX1, PRKAG2, PRKAR1A, PRKCD, PRKCE, PRKD3, PRKN, PRNP, PRPF40A, PRR14L, PRRC2B, PRXL2C, PSAP, PSEN1, PSMD1, PTAFR, PTBP3, PTGER4, PTK2, PTMS, PTPN12, PTPN18, PTPN2, PTPN9, PTPRE, PTPRJ, PTPRM, PTPRO, PTTG1IP, PUM1, PUM2, PUM3, PURB, PWWP3A, PXDC1, PYGL, QKI, QSER1, QSOX1, QTMAN, RAB10, RAB1A, RAB20, RAB31, RAB32, RAB3GAP1, RAB6A, RAB7A, RABEP1, RABGAP1, RABGEF1, RAC1, RAD51B, RAF1, RALB, RALGAPA1, RALGAPA2, RAMP1, RANBP2, RAP2A, RAP2B, RAPGEF1, RAPGEF2, RAPGEF6, RAPH1, RASA1, RASAL2, RASGEF1B, RASGRP3, RASSF1, RASSF2, RASSF4, RB1, RB1CC1, RBM23, RBM25, RBM26, RBM33, RBM41, RBM47, RBM5, RBM6, RBMS2, RBPJ, RC3H1, RCBTB2, RCC2, RCOR1, RDH11, RDX, REL, RELB, RELCH, RELT, RENBP, RERE, REV1, REV3L, RFX3, RGL1, RGL2, RGS1, RGS12, RGS18, RGS2, RHBDF2, RHOB, RHOQ, RHOT1, RIC1, RIF1, RILPL2, RIN2, RIN3, RIOK3, RIPK2, RIPOR1, RNASE1, RNASE2, RNASE6, RNASET2, RNF111, RNF13, RNF130, RNF135, RNF144B, RNF145, RNF149, RNF150, RNF169, RNF217, RNFT1, RNPC3, RNPEP, ROCK1, ROCK2, RP2, RPN1, RPS6KA2, RPS6KC1, RRBP1, RREB1, RSRC1, RSRP1, RTN1, RTN3, RTN4, RUBCN, RUBCNL, RUFY1, RUFY3, RUNX1, RXRA, RYBP, RYR1, S100A9, SAMD4A, SAMD8, SAMHD1, SAP25, SAT1, SBF2, SCAF11, SCAF4, SCAF8, SCAMP1, SCAMP2, SCAMP4, SCAP, SCARB1, SCARB2, SCD, SCFD1, SCFD2, SCIMP, SCIN, SCLT1, SCML1, SCN1B, SCPEP1, SCRN1, SCYL2, SDC3, SDCBP, SDCCAG8, SEC14L1, SEC24B, SEC31A, SEC63, SEL1L, SELENOP, SENP6, SERINC1, SERPINA1, SERPINB6, SERTAD2, SESN1, SESTD1, SETBP1, SETD2, SETD5, SETD7, SETDB2, SETX, SFMBT2, SFPQ, SFT2D2, SFXN3, SGK1, SGK3, SGMS1, SGPP1, SH2B3, SH3BP2, SH3GLB1, SH3RF3, SH3TC1, SHMT1, SHOC2, SHPRH, SHTN1, SIAH1, SIDT2, SIGLEC1, SIGLEC9, SIK2, SIL1, SIPA1L1, SIPA1L2, SIPA1L3, SIRPA, SIRT1, SKAP2, SKI, SKIL, SLC11A1, SLC11A2, SLC12A6, SLC12A7, SLC12A9, SLC15A3, SLC16A3, SLC1A3, SLC1A5, SLC25A13, SLC25A19, SLC25A29, SLC25A36, SLC25A37, SLC29A3, SLC2A13, SLC2A5, SLC2A9, SLC31A1, SLC31A2, SLC35F5, SLC35F6, SLC36A4, SLC37A2, SLC38A10, SLC38A2, SLC38A6, SLC38A9, SLC39A11, SLC40A1, SLC43A2, SLC43A3, SLC44A1, SLC49A4, SLC4A7, SLC60A2, SLC6A6, SLC71A2, SLC7A5, SLC7A7, SLC8A1, SLC8B1, SLC9A9, SLCO2B1, SLF2, SLFN11, SLTM, SLX4IP, SMAD2, SMAD4, SMAD5, SMAP2, SMARCC1, SMC5, SMG1, SMG7, SMURF1, SMURF2, SNAP23, SNCA, SNRNP70, SNX13, SNX14, SNX18, SNX2, SNX24, SNX27, SNX29, SNX30, SNX6, SNX9, SOAT1, SOCS6, SOD2, SON, SORL1, SORT1, SOS2, SP3, SPAG9, SPART, SPATS2L, SPECC1, SPECC1L, SPEN, SPG11, SPG7, SPI1, SPIDR, SPIN1, SPINT2, SPIRE1, SPON1, SPOPL, SPP1, SPPL2A, SPPL3, SPRED1, SPTLC1, SPTLC2, SPTLC3, SQSTM1, SRBD1, SREBF1, SREBF2, SREK1, SRGAP1, SRGAP2, SRGAP2B, SRGAP2C, SRGAP3, SRGN, SRRM2, SSBP2, SSH1, SSH2, SSR1, ST18, ST3GAL1, ST3GAL5, ST3GAL6, ST6GAL1, ST8SIA4, STAB1, STAG1, STAG2, STAM2, STARD13, STAT2, STAT6, STAU2, STEAP3, STK3, STK38L, STK40, STOM, STRN, STRN3, STX11, STX12, STX2, STX4, STX7, STXBP3, SUCO, SULF2, SUMF1, SUSD1, SUSD6, SWAP70, SYAP1, SYK, SYNGR2, SYNJ1, SYT11, SYT17, TAB2, TAB3, TACC1, TANC2, TANK, TAOK1, TAOK3, TAPT1, TASL, TASOR2, TBC1D1, TBC1D12, TBC1D22A, TBC1D2B, TBC1D4, TBC1D5, TBC1D8, TBC1D9, TBC1D9B, TBCK, TBL1X, TBL1XR1, TBXAS1, TCEAL4, TCERG1, TCF12, TCF25, TCF4, TCF7L2, TCIRG1, TCOF1, TCP11L1, TEC, TENT2, TENT5A, TEP1, TET2, TET3, TFCP2, TFEC, TFRC, TGFBI, TGFBR1, TGFBR2, TGOLN2, THADA, THEMIS2, THRB, TIAM1, TIGAR, TIMP2, TLN1, TLR1, TLR2, TLR4, TLR5, TLR7, TM6SF1, TM7SF3, TM9SF2, TM9SF3, TM9SF4, TMBIM1, TMCC1, TMCC3, TMED5, TMEM106A, TMEM117, TMEM131, TMEM156, TMEM165, TMEM170B, TMEM176A, TMEM176B, TMEM259, TMEM33, TMEM51, TMEM65, TMLHE, TMT1A, TMUB2, TNFAIP2, TNFRSF10B, TNFRSF1A, TNFRSF1B, TNFSF13, TNFSF13B, TNK2, TNPO1, TNRC18, TNS3, TOB2, TOM1, TOP1, TPCN1, TPD52L2, TPK1, TPP1, TPRG1, TRA2A, TRA2B, TRAK1, TRAPPC8, TRAPPC9, TREM1, TREM2, TRIB1, TRIM13, TRIM25, TRIM33, TRIM38, TRIM44, TRIM8, TRIO, TRIOBP, TRIP12, TRMT1, TRPC4AP, TRPM2, TRPM7, TRPS1, TSC22D2, TSPAN3, TSPAN33, TSPAN4, TTBK2, TTC17, TTC28, TTC7A, TTL, TTYH2, TTYH3, TUBA1A, TUBA1B, TUBGCP2, TUT7, TYMP, TYROBP, UACA, UBE2E1, UBE2E2, UBE2K, UBE2R2, UBE2W, UBE3A, UBN2, UBR1, UBR2, UBR3, UBR4, UBR5, UBXN2B, UGCG, UGGT2, UHRF2, ULK2, UNC93B1, UPF2, USP15, USP32, USP34, USP4, USP40, USP53, USP6NL, USP8, USP9X, USPL1, UST, UTP6, UVRAG, VASH1, VAV3, VCAN, VCL, VEGFA, VENTX, VEZT, VMO1, VMP1, VOPP1, VPS13B, VPS13C, VPS13D, VPS26A, VPS35, VPS41, VPS50, VPS53, VPS54, VPS8, VRK2, VSIG4, VTI1A, WAC, WAPL, WARS1, WASF2, WASHC4, WASHC5, WBP1L, WDFY2, WDFY3, WDFY4, WDPCP, WDR11, WDR26, WDR41, WDR47, WDR7, WDR70, WIPI1, WIPI2, WLS, WNT2B, WSB1, WWC2, WWOX, WWP2, XAF1, XPO1, XRCC4, YBX3, YPEL2, YTHDC2, YTHDF3, YWHAE, YWHAG, YWHAH, ZBTB1, ZBTB40, ZBTB46, ZDHHC14, ZDHHC17, ZDHHC21, ZDHHC7, ZEB2, ZFAND3, ZFAND5, ZFC3H1, ZFHX3, ZFP36, ZFP36L1, ZFYVE16, ZMAT1, ZMIZ1, ZMYM2, ZMYM4, ZMYM6, ZMYND15, ZMYND8, ZNF106, ZNF207, ZNF267, ZNF280D, ZNF326, ZNF331, ZNF385A, ZNF407, ZNF438, ZNF451, ZNF503, ZNF516, ZNF518A, ZNF562, ZNF592, ZNF609, ZNF618, ZNF638, ZNF644, ZNF710, ZNF736, ZNF780B, ZNF804A, ZNG1B, ZNG1E, ZNRF2, ZSWIM6, ZSWIM8, ZXDC, ZYX

Column: 41467_2024_48195_MOESM7_ESM.xlsx-SMA_baseline-ligand
Genes (21): ANGPTL1, ANXA1, BAG6, BTLA, C3, CCL5, CD40LG, CD70, FLT3LG, GAS6, IL16, IL18, IL1B, LGALS9, MIF, PTN, RARRES2, TGFB1, TNFSF13, TNFSF13B, TNFSF14
